Source: Rummagene, which extracts columns of genes from supplementary tables. Genes are given as human symbols even where the study used another organism, and not in the table's order.

Genes (361): ABCB8, ABHD18, ABHD4, ABRA, ABTB2, ACBD4, ACKR4, ACOX2, ACSF3, ACSL1, ACSL3, ACSS3, ACTN2, ADAMTS20, ADAMTSL3, ADAMTSL4, ADCY5, ADGRD1, ADIPOQ, ADIPOR2, AHSA1, AIFM1, ALDH1A2, ALDH6A1, ALDOC, ALS2CL, ANKRD2, ANKRD39, AOX1, APOD, APOO, APOOL, ARHGAP24, ARHGEF6, ARL14EP, ART1, ART3, ATG4D, ATP1B1, ATP1B4, ATP2B3, ATP5F1D, ATP5PB, AVIL, AXIN2, BAG2, BAG3, BANF1, BCKDHB, BDH1, BEST3, BFAR, BMAL1, BMPR1B, BTBD1, CAB39, CARNMT1, CAT, CATSPER4, CBFA2T3, CCDC117, CCDC125, CCDC39, CCDC66, CCDC8, CCDC92, CCNG1, CD24, CDADC1, CDAN1, CEP135, CEP83, CEP85L, CFL2, CHL1, CHORDC1, CIAO3, CIDEC, CIPC, CNKSR1, CNN1, COQ4, COQ5, COQ7, CPED1, CPT1B, CREBRF, CRLS1, CSRP3, CSTF2T, CUL5, CWC15, DAG1, DAGLA, DBI, DBT, DECR1, DENND4B, DGAT2, DHX8, DIAPH1, DNAJA3, DNAJB1, DNAJB4, DNAJB5, DNAJB6, DNAJC19, DNAJC28, DTNBP1, DUSP22, DUSP8, DVL1, E4F1, ECHDC2, ECHDC3, ECSIT, EEF1D, EEPD1, EFHD1, EIF3J, EIF4G3, ELP5, EMSY, EN1, ENAH, ERI3, ESF1, ESRRA, ETFB, ETFRF1, EXTL1, FBLN5, FBXO21, FBXW8, FDX1, FGFR1OP2, FGFRL1, FHL3, FHL5, FILIP1, FITM2, FIZ1, FKBP3, FKBP5, FUBP1, FXR2, G3BP2, GALNT11, GBA2, GDE1, GFM1, GPAM, GPC3, GPR180, GPT, GRB14, GUCY1A2, GULP1, HABP4, HACL2, HCCS, HDHD5, HIGD1A, HOMER2, HPGD, HSF2, HSPA8, HYCC2, ICA1, IDH2, IFT81, INPP5J, INSR, INSYN1, IRS2, ITGA2B, ITGA8, ITGAV, ITGB1BP2, ITGB6, ITM2A, KGD4, KLF15, KLHL23, KLHL24, KPNA4, KRT80, KYAT3, LARP1B, LARP6, LDB3, LHPP, LIAS, LIFR, LIPE, LPCAT3, LPIN1, LRP3, LRP5, LRRC14B, LRRC2, LSMEM2, LVRN, LYRM1, MAMDC2, MAP3K20, MAPK12, MAPK8IP3, MAVS, MB21D2, MBNL1, MCCC1, MCRIP2, MDH1, MDH2, MEOX1, METAP1D, METTL21C, METTL22, MFAP5, MFSD8, MGST3, MIER3, MIGA2, MITF, MLYCD, MME, MMP16, MPC2, MPND, MRPL19, MRPL33, MRPL47, MRPS11, MRPS28, MRPS35, MRPS9, MRS2, MSRB1, MSRB2, MTERF2, MTFP1, MTO1, MTR, MXI1, MYH7, MYL2, MYL3, MYOC, MYOM3, MYOZ2, NDUFA5, NDUFA8, NDUFAF5, NDUFB3, NDUFB6, NDUFS4, NDUFS5, NDUFS8, NEIL1, NENF, NEXN, NHLRC2, NKTR, NR1D1, NRXN1, NT5M, NTMT1, NUDT2, NUDT6, ODF2L, OGN, OSGEPL1, OTUD3, OXNAD1, P2RX6, PANK1, PCCA, PDE7A, PDGFC, PDGFD, PDLIM5, PDSS1, PDZD8, PHOSPHO2, PI15, PI16, PIGQ, PIK3CA, PITX3, PKIA, PLAC9, PLGRKT, PLIN1, PLSCR4, PM20D2, PMP2, PMS1, PNMT, POLR3H, POR, PPID, PPIF, PPM1J, PPM1L, PPP1R14C, PPP6R2, PRDX2, PRDX3, PRELP, PRKAG1, PROX1, PRPF3, PRRX1, PTCH1, PTGFR, PTPN4, PTPRD, RAB28, RADIL, RAPGEF4, RASSF8, RAVER2, RCOR3, RDH13, RERGL, REV3L, RFTN2, RFXANK, RIOX2, RMND5B, RNF115, RNF150, ROCK2, RPL27, RPS6KA2, RRAGD, RSPO3, SAP30, SBK1, SCOC, SEC31B, SEMA3C, SEMA6D, SERHL2, SFXN4, SHMT1, SHOX2, SIX4, SLC16A1, SLC19A2, SLC1A3, SLC22A3, SLC25A20, SLC25A27, SLC25A42, SLC38A4, SLC39A10, SLC41A1, SLC47A1, SLC4A7
Column: 41597_2026_7824_MOESM3_ESM.xlsx-48h-Table_S3_Lists_of_differentially_expressed_genes_DEGs_at_each_time_point_versus_uninjured_control_for_rat_and_pig_separately

Genes (693): ABCA3, ABHD12, ABHD17C, ABR, ABTB3, ACP5, ACSL5, ACTB, ACTG1, ACTN1, ACTR2, ACTR3, ACVRL1, ADAM19, ADAM8, ADAP2, ADCY7, AIF1, AKNA, AKR1A1, ALOX5AP, ALYREF, AMPD2, AMPD3, ANKRD1, ANKRD10, ANLN, ANO6, ANXA1, AP1S1, AP3B1, APAF1, APBB1IP, APOE, APRT, AQP9, ARF6, ARG1, ARHGAP15, ARHGAP25, ARHGAP30, ARHGAP4, ARHGAP45, ARHGAP6, ARHGDIA, ARHGDIB, ARHGEF7, ARID5A, ARPC1B, ARPC2, ARPC3, ARPC4, ARPC5, ARRB1, ARRB2, ASAH1, ASF1B, ASPM, ATL3, ATP10D, ATP13A2, ATP13A3, ATP1A1, ATP2A3, ATP6V1A, ATP6V1B2, AURKB, B4GALT1, BAD, BANK1, BCAR3, BCAT1, BCL2A1, BCR, BGN, BID, BIRC5, BLNK, BMP2K, BRMS1, BTK, BUB1, C1QB, CALR, CAMKK1, CAP1, CAPG, CAPNS1, CASP1, CASP3, CASP8, CASP9, CBR3, CCDC167, CCDC43, CCDC77, CCHCR1, CCL19, CCNB1, CCR5, CD109, CD14, CD163, CD180, CD200R1, CD22, CD276, CD37, CD44, CD48, CD53, CD68, CD82, CD84, CD86, CD9, CDC25B, CDCA3, CDCA5, CDCA7, CDCA8, CDH1, CDH11, CDK1, CDKN1A, CEMIP, CENPA, CENPE, CENPF, CENPN, CENPT, CEP164, CEP55, CERK, CFL1, CFP, CHAF1A, CHAF1B, CHEK2, CHPF2, CHRNA1, CHRND, CHST1, CHST11, CHTF18, CKAP2, CKAP2L, CKAP4, CLEC11A, CLEC7A, CLU, CMTM3, CMTM7, CNDP2, CNN2, COLGALT1, CORO1A, CORO1B, CPM, CPPED1, CRYL1, CSF1R, CSF2RB, CSK, CSTB, CTPS1, CTRC, CTSA, CTSB, CTSH, CTSS, CTSZ, CTTN, CX3CR1, CXCL10, CXCR4, CYBA, CYP2S1, CYTH4, CYTIP, DAB2, DBNL, DCLK1, DCLRE1B, DDAH2, DDX39A, DENND2C, DHCR7, DHX58, DHX9, DIAPH3, DLGAP5, DLL1, DOCK11, DOCK8, DOK2, DOK4, DOP1B, DPP3, DPY19L1, DPYSL3, DRAM2, DTL, DUSP4, DUSP5, DYSF, E2F8, ECM1, ECT2, EDEM1, EDEM2, EEIG1, EFR3B, EHD4, EIF4A1, ELF4, EMILIN1, EML3, EML4, EMP3, ENTREP3, EPB41L3, ESM1, ESPL1, ESYT1, ETV6, EVI2B, EXOSC2, EZH2, EZR, F13A1, FAAP20, FAM111A, FAM13A, FAM20A, FAM20C, FAM43A, FANCD2, FCER1G, FCHSD1, FEN1, FERMT3, FES, FGD2, FGD3, FGR, FKBP10, FKBP9, FLNA, FLNB, FLVCR2, FMNL1, FNBP1, FNIP2, FOSL1, FOXM1, FRMD4B, FRMD8, FRRS1, FSCN1, FSTL3, FYB1, G6PD, GAB2, GADD45A, GALK1, GALK2, GALNS, GALNT1, GAS7, GBA1, GIMAP4, GIMAP6, GIMAP8, GINS1, GINS2, GINS4, GIPC1, GLA, GLB1, GLIPR1, GM2A, GMFG, GNA13, GNA15, GNAI2, GNPTAB, GPNMB, GPR137B, GPR183, GPR34, GPRC5A, GPSM3, GPX1, GRK6, GRN, GSDMD, GSE1, GSR, GTSE1, GUSB, HACD4, HAS1, HCK, HCLS1, HEXB, HFE, HHATL, HK1, HK3, HM13, HMGB2, HMMR, HPCAL1, HPSE, HSD17B7, HSDL1, HSPA13, HSPB8, HVCN1, ID2, IER3, IFI30, IFNGR2, IGSF6, IKBKB, IKBKE, IKZF1, IL10RA, IL17RA, IL18, IL1R1, IL27RA, IL34, IL4R, IL6, IMPDH1, INCENP, INPP5D, INSIG1, IQGAP1, IQGAP3, IQSEC2, IRF5, IRF8, ITGA4, ITGA5, ITGAL, ITGAM, ITGB2, ITGB7, ITPA, ITPK1, JAK3, JCHAIN, JUP, KCNAB2, KCNQ1, KDELR2, KDELR3, KHDRBS3, KIF11, KIF15, KIF20A, KIF20B, KIF21B, KIF22, KIF23, KIF2C, KIF4A, KIFC1, KLF5, KLHL29, KLHL30, KLHL40, KLHL5, KNTC1, KPNA2, LAPTM5, LASP1, LAT2, LCP1, LCP2, LFNG, LGALS3, LGALS8, LGMN, LHFPL2, LHX6, LIF, LIG1, LIPA, LITAF, LMNB1, LOX, LOXL4, LPIN2, LPXN, LRRC25, LRRC59, LXN, LY86, LYAR, LYN, MACF1, MAN1A1, MAN2A1, MANBA, MAP1A, MAP1B, MAP3K5, MAP3K8, MAP4K1, MAP4K4, MAPRE1, MARCO, MASTL, MBOAT1, MCM10, MCM2, MCM3, MCM4, MCM6, MCUB, MDK, MEF2A, MELK, MERTK, MFSD12, MICAL1, MMAB, MMP14, MMP19, MMP9, MOB1A, MOB3C, MORN4, MOV10, MREG, MSN, MSR1, MTCL1, MTSS1, MUSK, MVP, MXD3, MYBL2, MYD88, MYO1E, MYO1F, MYO1G, MYO9B, MYOF, NAAA, NAGA, NAGK, NAV1, NAV3, NCAM1, NCAPD2, NCAPG, NCAPG2, NCAPH, NCF1, NCF4, NCK2, NCKAP1L, NDC80, NDRG1, NECAP2, NEK6, NES, NFKB2, NFKBIE, NFKBIZ, NFX1, NLRP3, NPL, NPM3, NRAS, NRG1, NRROS, NSD2, NSF, NSFL1C, NT5C, NUAK1, NUDT1, NUF2, NUP93, NXPE3, NXT2, ODF2, OLR1, ORAI2, ORAI3, ORC1, OSM, OTULINL, P2RY12, P4HB, PADI2, PAICS, PAPSS1, PAQR8, PARP12, PARP8, PCK2, PDCD6, PDE8A, PDIA3, PDIA6, PDPN, PFKFB3, PFKP, PGM2, PHLDB3, PIAS3, PIK3AP1, PIK3CB, PIK3CG, PIK3R5, PIMREG, PIP5K1C, PITPNB, PKIG, PKNOX1, PLAGL2, PLAU, PLAUR, PLCB2, PLCB3, PLCG2, PLEK, PLEKHA8, PLEKHO1, PLK1, PLTP, PLVAP, PLXNC1, PMAIP1, PNP, POC1A, POLA1, POLD1, POLE, PPIB, PPM1F, PPM1H, PPP1R18, PPT1, PRAM1, PRC1, PRCP, PRDX1, PREX1, PRIM2, PRKCB, PRKCD, PRKX, PRRX2, PRTFDC1, PSMB10, PSMB8, PSMB9, PSTPIP1, PTAFR, PTBP3, PTGER4, PTGIR, PTGS2, PTK2B, PTK7, PTPN6, PTPN7, PTPRC, PTPRJ, PTPRO, PYCARD, PYCR1, RAB11FIP5, RAB15, RAB31, RAB3D, RAB3IL1, RAB43, RAB7B, RAB8B, RAC2, RACGAP1, RAD51, RAD51AP1, RALGPS2, RAP2B, RAPGEF5, RARRES1, RASA2, RASGRP4, RASSF2, RASSF5, RBKS, RBM47, RCAN3, RCC2, RCN3, RELB, RELT, RENBP, RFC5, RGS1, RGS10, RGS16, RGS19, RGS2, RHBDF2, RILPL2, RIN3, RIPK3, RNH1, RNPEP, ROR2, RPL3, RPS6KA1, RPS6KA4, RRAD, RRBP1, RUNX1, S100A10, S100A11, S100A4, S100A6, SASH3, SAT1, SAT2, SBNO2, SCAMP5, SCARB1, SCPEP1, SDC1, SDC2, SEC14L1, SEC23B, SEC24D, SEC61A1, SEC61B, SELENOM, SELP, SEMA4A, SEMA6B, SERPINB10, SERPINB8, SERPINB9, SERPINE1, SERPINE2, SESN2, SFRP2, SFT2D1, SFXN3, SGPL1, SH2B3, SH3BP2, SH3GL1, SH3PXD2B, SH3TC1, SHCBP1, SHKBP1, SHTN1, SIGLEC1, SIGMAR1, SKP2, SLC11A1, SLC12A9, SLC15A3, SLC15A4, SLC16A14, SLC17A9, SLC25A14, SLC25A24, SLC25A5, SLC27A4, SLC2A13, SLC35F6, SLC36A1, SLC36A4, SLC37A2, SLC38A6, SLC39A1, SLC39A11, SLC39A7, SLC49A3, SLC50A1, SLC5A6, SLC7A7
Column: 41597_2026_7824_MOESM3_ESM.xlsx-48h-Unnamed_2

Genes (26): CCNB1, CCND1, CD163, CD68, CD86, CDK1, COL1A1, COL3A1, CSF1R, CXCL10, CXCR4, FN1, IL6, MMP9, MRC1, MYF6, MYH3, MYH7, MYH8, MYOD1, MYOG, PAX7, PCNA, PTGS2, S100A8, TMED7
Column: 41597_2026_7824_MOESM4_ESM.xlsx-Rat-Table_S4_Temporal_expression_patterns_of_selected_injury_related_inflammatory_and_myogenic_marker_genes_Rat; 41597_2026_7824_MOESM4_ESM.xlsx-Pig-Table_S4_Temporal_expression_patterns_of_selected_injury_related_inflammatory_and_myogenic_marker_genes_Pig

Genes (12): ALG6, BMPER, CCDC167, CPT1A, EOGT, ID1, KDELR3, LDB2, LEPROT, NXPE3, PHTF1, SLC38A9
Column: 41597_2026_7824_MOESM5_ESM.xlsx-Cluster_3-Unnamed_2; 41597_2026_7824_MOESM5_ESM.xlsx-Cluster_3-Unnamed_3; 41597_2026_7824_MOESM5_ESM.xlsx-Cluster_3-Unnamed_5

Genes (7): ABCA8, CARF, CNTLN, DBP, ETV1, GATM, ID1
Column: 41597_2026_7824_MOESM5_ESM.xlsx-Cluster_16-Unnamed_2

Genes (24): ANK1, BCKDHB, CIAO3, CKM, DHRS7C, DMD, DNAJB5, DOK5, FITM2, FLT1, GBA2, HCCS, HJV, ID1, IDH2, LARP1B, LGALSL, MAVS, MTFP1, MYOZ1, PINK1, RPL3L, SH3BGR, SLC16A1
Column: 41597_2026_7824_MOESM5_ESM.xlsx-Cluster_18-Unnamed_2

Genes (74): ABCA3, ANXA7, ARHGAP4, ARHGDIB, ARPC2, ARPC3, ARPC4, ARRB1, ATP6V1A, BLNK, BTK, CBR3, CD180, CD68, CENPN, CHAF1A, CMTM7, CORO1B, CSTB, CTSA, CTSB, CX3CR1, CYB561D2, CYBA, DPP3, DPY19L1, FEN1, FGD2, FKBP10, GALK1, GAS7, GBA1, GINS4, GIPC1, GPNMB, GRN, HACD4, HPSE, ID1, IFI30, IGSF6, IL18, KMO, LFNG, LGALS3, LGMN, LOX, MCM2, MCM3, MCM4, MCM6, MVP, MYOF, NAGK, NPL, ORC1, OTULINL, POC1A, PPM1H, PPP1R21, PRCP, RCAN3, RENBP, RPL3, S100A11, S100A4, S100A6, SCAMP5, SFRP2, SGPL1, SLC35F6, SLC36A1, SLC37A2, SLC38A6
Column: 41597_2026_7824_MOESM5_ESM.xlsx-Cluster_81-Unnamed_2

Genes (92): ADAMTS9, ADGRG1, AEN, AGO2, AMD1, ATAD3A, ATF4, ATF6, BAG3, BCL3, BEND3, BRD2, BYSL, CD24, CD44, CEMIP2, CHCHD4, CRY1, CSNK1A1, DDX21, DDX3X, DHX33, DOHH, DUSP2, DUSP5, EVA1C, FLNC, FOSL1, FTSJ3, GADD45A, GAR1, GPAT3, GRWD1, GTPBP4, HIF1A, ID1, IL13RA1, IL1RAP, INHBB, IP6K3, ISG20L2, ITGB1, ITPKC, JMJD6, KLF5, KLHL21, LIF, MAST4, MID1IP1, MRM3, MRTO4, MXD1, MYBBP1A, MYC, NAB2, NABP1, NFIL3, NIFK, NIP7, NKRF, NLE1, NOB1, NOL6, NOL9, NOP2, NOP58, NUFIP2, OSER1, PHC2, PINX1, POLR3E, PPAN, PPP1R15A, PTPN1, PTX3, RARA, RASSF1, RBM28, RCAN1, RDH10, RIOK1, RND1, RRAD, RRN3, RRP1, RRP8, RRS1, S100A8, SEMA3F, SERTAD1, SLC1A5, SLC23A2
Column: 41597_2026_7824_MOESM5_ESM.xlsx-Cluster_98-Unnamed_2

Genes (1543): AAAS, AACS, AAR2, AASDH, AASDHPPT, AATF, ABCA3, ABCB6, ABCD1, ABCE1, ABCF1, ABHD10, ABHD11, ABHD18, ABHD4, ABT1, ACAD11, ACADL, ACADS, ACADVL, ACAP3, ACHE, ACIN1, ACKR2, ACOX3, ACSF2, ACSF3, ACSL4, ACSL5, ACSS1, ACSS3, ACTA2, ACTG1, ACTL6A, ACTR1B, ACTR5, ADAM23, ADAM33, ADAMTS10, ADAMTS8, ADAMTSL3, ADAMTSL4, ADCK2, ADCY5, ADD1, ADGRD1, ADIPOR2, ADORA1, ADRB2, ADSL, AEN, AFAP1L1, AFF1, AGA, AGFG2, AGO2, AGRN, AHCTF1, AHCYL2, AHI1, AIF1L, AIG1, AJUBA, AK3, AKAP1, AKAP11, AKAP8L, AKR1A1, AKT2, ALDH18A1, ALDH1A2, ALDH5A1, ALDH7A1, ALDOC, AMD1, AMMECR1L, AMN1, AMOT, AMOTL1, AMPD2, ANAPC4, ANGPT1, ANGPTL2, ANK1, ANKRD1, ANKRD10, ANKRD24, ANKRD34A, ANKRD39, ANKRD40, ANP32E, ANTXR1, ANXA1, ANXA4, ANXA5, ANXA6, AP2A2, AP3S2, AP4B1, AP5B1, APBA3, APEH, APEX2, APH1A, APMAP, AQP9, ARC, ARFGAP3, ARG1, ARG2, ARHGAP1, ARHGAP12, ARHGAP21, ARHGAP22, ARHGAP6, ARHGEF18, ARHGEF26, ARHGEF3, ARHGEF7, ARID5A, ARID5B, ARL4A, ARMC10, ARMCX3, ARMCX5, ARMCX6, ARNT, ARPP21, ARRB1, ARSA, ASAH1, ASAP2, ASB12, ASB15, ASB18, ASB2, ASB5, ASPN, ASTE1, ASXL1, ASXL2, ATG4C, ATL2, ATOH8, ATP11A, ATP11C, ATP13A2, ATP13A3, ATP1A1, ATP1B1, ATP2A3, ATP6V1A, ATP6V1B2, ATP6V1D, ATP8B1, ATP9B, ATR, ATXN10, ATXN7, AVIL, AVL9, AXIN2, B3GALNT2, B4GALT5, BABAM2, BACH1, BACH2, BAHD1, BANF1, BARX2, BAZ1A, BAZ2B, BCAP31, BCAR3, BCDIN3D, BCKDHB, BCL2A1, BCL6, BCL9L, BEND7, BFAR, BGN, BICD2, BIN1, BMAL1, BMF, BMP2K, BMP4, BMPR1B, BMPR2, BMS1, BNIP3L, BPGM, BRAP, BRD2, BRD3, BRIX1, BROX, BRPF3, BRWD1, BTBD3, BTG1, BUB3, BYSL, BZW2, C2CD2, CAB39L, CACNA1H, CACNB1, CAD, CADM4, CALD1, CALHM5, CAMK2B, CAMKK1, CAND2, CANX, CAPN7, CAPZB, CARD10, CARF, CARNMT1, CARNS1, CASP1, CASP7, CASQ1, CASQ2, CAST, CAT, CATSPER2, CAV3, CAVIN4, CBFA2T2, CBFB, CBLB, CBLL1, CBR3, CBX6, CCDC167, CCDC39, CCDC6, CCDC62, CCDC8, CCHCR1, CCNF, CCNG2, CCNT1, CCP110, CCPG1, CCSER2, CCT5, CD276, CD2BP2, CD34, CD44, CD53, CD63, CD9, CDC25B, CDC37L1, CDC40, CDC42EP3, CDCA5, CDCA7, CDH23, CDIPT, CDK16, CDK19, CDK7, CELF1, CENPI, CEP104, CEP162, CEP164, CEP76, CEP95, CERS5, CETN2, CFL1, CFL2, CH25H, CHAF1A, CHCHD6, CHD1, CHID1, CHL1, CHMP1A, CHORDC1, CHP2, CHRD, CHST10, CHST12, CHTF18, CIITA, CKAP2L, CKAP4, CKM, CLCN7, CLDN1, CLEC11A, CLEC1A, CLIP4, CLK4, CLMP, CLN3, CLOCK, CLP1, CLPP, CLSPN, CMBL, CMTR1, CNEP1R1, CNKSR1, CNN1, CNOT10, CNOT4, CNPPD1, CNTROB, COG2, COG3, COLGALT1, COMMD1, COMT, COPG2, COPS5, COPS7B, COQ10A, COQ6, CORO1B, CORO2B, CORO6, CPD, CPEB3, CPSF4, CPSF7, CPT1B, CPT2, CRADD, CREB3L1, CREB3L2, CROCC, CRTC2, CRTC3, CRY1, CRYL1, CSF1, CSNK1A1, CSPP1, CSRP1, CSTB, CSTF3, CTNNA1, CTNNB1, CTNNBL1, CTNND1, CTNS, CTPS1, CTR9, CTRC, CTTN, CUL1, CUL4B, CUL5, CUL9, CWF19L1, CX3CR1, CYB561D1, CYB561D2, CYB5A, CYB5B, CYB5R4, CYP7B1, CYTH4, DAAM1, DAB2, DACH1, DAGLA, DAPK2, DAXX, DBNDD2, DBT, DCAF12, DCAF15, DCAF5, DCAKD, DCLRE1A, DCTN4, DDHD1, DDO, DDX17, DDX21, DDX23, DDX27, DDX39A, DDX39B, DDX3X, DDX47, DDX49, DDX5, DDX56, DECR1, DEDD, DEGS1, DENND1B, DENND2C, DENND4A, DERA, DERL2, DGAT1, DGCR8, DGKD, DHODH, DHRS3, DHRS4, DHRS7C, DHX15, DHX30, DHX35, DHX38, DHX8, DIAPH3, DKC1, DLG4, DLGAP4, DMTF1, DNAH11, DNAJA2, DNAJB4, DNAJB5, DNAJC16, DNAJC28, DNM1, DNMT3A, DNTTIP1, DOCK11, DOCK4, DOP1A, DOT1L, DPAGT1, DPF3, DPP9, DPY19L1, DPY19L3, DPYD, DPYSL2, DSP, DST, DSTYK, DTL, DTNA, DUSP22, DUSP23, DUSP5, DVL3, DYRK1A, DZIP3, E2F4, EARS2, EBF3, ECHDC1, ECHDC3, ECM1, EDC4, EDEM2, EDNRB, EDRF1, EEFSEC, EEIG1, EFEMP2, EFHD1, EFNA1, EFNB2, EFR3A, EGLN3, EHD4, EHMT2, EIF1AD, EIF1B, EIF2AK4, EIF2B4, EIF4A1, EIF4E3, EIF4EBP2, EIF4G2, EIF4H, ELF2, ELL, ELL2, ELMOD2, EMC7, EMILIN1, EML2, EML3, EMP1, EMP2, EMP3, ENAH, ENGASE, ENO3, ENTPD4, ENTREP3, EOGT, EPB41L3, EPC1, EPHX1, EPS8, ERCC3, ERCC6L, ERI3, ERICH1, ERLIN2, ERMP1, ERRFI1, ESD, ESYT1, ETAA1, ETFDH, ETFRF1, ETNK1, ETS2, ETV4, ETV6, EVC2, EXOC3, EXOC8, EXOSC2, EXT2, EXTL3, FABP3, FAF2, FAHD1, FAM111A, FAM120B, FAM135A, FAM13C, FAM162A, FAM184B, FAM193B, FAM219A, FAM234B, FANCE, FANCI, FARSA, FASTKD2, FBH1, FBL, FBXL12, FBXL17, FBXO21, FBXO28, FBXO32, FBXO7, FBXW11, FBXW8, FCGRT, FCHSD1, FEM1B, FEN1, FGD2, FGF1, FGFR1, FGFRL1, FGL2, FHOD3, FILIP1, FKBP10, FKBP3, FKBP8, FLNC, FMO2, FN3K, FNBP1, FOSL1, FOXJ3, FOXO3, FOXRED1, FREM2, FRMD4B, FRMD8, FRZB, FSCN1, FSD2, FSTL3, FTSJ3, FUBP1, FUBP3, FURIN, FUT8, FXR2, FZD1, FZD10, FZD7, G3BP1, GABPB1, GADD45A, GALC, GALE, GALK1, GALNT15, GALNT2, GAR1, GAS2L1, GATAD2A, GATAD2B, GATB, GBA1, GBA2, GBE1, GCC2, GDAP1, GDE1, GDI1, GFAP, GFPT2, GHITM, GIGYF1, GIN1, GINM1, GINS1, GINS3, GINS4, GJA1, GLA, GLCE, GLIPR2, GLS, GLT8D2, GLUL, GMEB1, GMPPA, GMPS, GNL2, GNL3, GNL3L, GNPDA2, GNPTAB, GNS, GOLGA5, GOLGB1, GOLIM4, GOLM1, GORAB, GPAM, GPAT3, GPATCH2, GPATCH4, GPBP1, GPD1, GPD2, GPI, GPM6B, GPR107, GPR137, GPR183, GPR34, GPRC5A, GPRC5B, GRAMD4, GRB14, GRK4, GRK6, GRM4, GRWD1, GSDMD, GSK3B, GSR, GTF2B, GTF2F2, GTF2IRD1, GTF3C4, GTPBP4, GUCY1A2, GUCY1B1, GUF1, GULP1, GUSB, HABP4, HACD1, HADHA, HADHB, HAS1, HAUS8, HCFC2, HERPUD1, HES1, HEXIM1, HEYL, HFE, HHATL, HIVEP2, HJV, HK1, HLF, HLTF, HMCN1, HMGB2, HNRNPA1, HNRNPD, HNRNPF, HNRNPH2, HNRNPU, HOMER1, HOXC10, HOXC8, HP1BP3, HPGD, HPN, HPS3, HRC, HSD17B4, HSD17B7, HSDL2, HSF2, HSP90AB1, HSPA12B, HSPA8, HSPB8, HVCN1, IBA57, ID1, IDH1, IFI44L, IFIH1, IFIT1, IFNGR1, IFNGR2, IFT140, IFT80, IFT81, IGDCC4, IGF1, IGF1R, IGF2BP2, IGSF1, IKBKE, IKZF2, IL13RA1, IL16, IL1R1, IL1R2, IL34, IL4R, IL6, IL6R, IL6ST, ILF2, IMPA1, INCENP, INIP, INKA2, INO80, INPP5F, INTS5, IP6K2, IP6K3, IQCB1, IQCE, IQSEC1, ISCA2, ISG20L2, ISYNA1, ITGA2B, ITGA5, ITGA8, ITGB1BP1, ITGB1BP2, ITIH4, ITPR1, ITPR2, ITPRID2, ITPRIPL1, IWS1, JAK1, JAM3, JMJD1C, JMJD4, JMJD6, JOSD1, JPH1, JPT2, JSRP1, JUP, KANK2, KANSL1L, KANSL3, KAT2A, KATNB1, KBTBD4, KCNQ4, KCTD3, KDELR2, KDM1A, KDM5C, KDM7A, KHDC4, KIF13A, KIF2C, KIF3C, KIF4A, KIFC1, KLF10, KLF5, KLF9, KLHL13, KLHL21, KLHL25, KLHL38, KLHL7, KMT5A, KMT5B, KNTC1, KPNA2, KPNA5, KPNB1, KRCC1, KREMEN1, KRI1, L1CAM, LAMC2, LAPTM4B, LARP1B, LARP6, LARS2, LAT2, LATS1, LDB3, LEMD3, LEPROTL1, LGALS3, LGI1, LGI4, LHX6, LIAS, LIFR, LIG1, LIG3, LIG4, LIMD1, LIN54, LIN7C, LIPA, LITAF, LIX1L, LLGL2, LMNA, LMNB2, LMO7, LNPEP, LONRF3, LOX, LOXL1, LOXL4, LPCAT3, LPIN1, LPL, LRIG3, LRP5, LRPPRC, LRRC8C, LRRFIP2, LRSAM1, LSG1, LSMEM1, LSMEM2, LTBR, LUC7L3, LVRN, LXN, LYAR, LYPLAL1, M6PR, MACF1, MACO1, MAD2L1BP, MAFG, MAGED1, MAGI1, MALT1, MAN2A2, MANBA, MANF, MAOB, MAP1LC3A, MAP2K1, MAP2K5, MAP3K14, MAP3K5, MAP3K8, MAP4K3, MAP7D1, MAPK12, MAPK3, MAPK8, MAPKBP1, MAPRE3, MAST2, MAST4, MAT2A, MAVS, MAX, MBD1, MBD2, MBD3, MBD4, MBNL1, MCF2L, MCM10, MCM2, MCM3, MCM4, MCM6, MCM7, MCMBP, MCRS1, MCUB, ME3, MECOM, MED24, MED25, MED8, MEDAG, MEGF8, MELK, MEMO1, MEOX1, MEOX2, METTL22, METTL3, METTL9, MFSD11, MGAT4B, MGMT, MGST3, MICAL3, MICALL2, MICU3, MID2, MIER2, MIGA1, MINPP1, MIOS, MIPEP, MKRN1, MLF2, MLH1, MMAB, MMP16, MMP19, MMP28, MMS22L, MN1, MOCS3, MON1A, MON1B, MORC2, MOSMO, MPHOSPH10, MPHOSPH9, MPV17, MRAS, MRC1, MRPL10, MRPL17, MRPL18, MRPL39, MRPL44, MRPS14, MRPS31, MRPS35, MRTFA, MRTO4, MSANTD2, MSANTD4, MSH2, MSI2, MSL2, MSR1, MSRB2, MTFR1L, MTHFD1L, MTHFR, MTMR4, MTMR6, MTO1, MTPN, MTURN, MTUS1, MVB12B, MXD4, MYBBP1A, MYBPH, MYC, MYCT1, MYD88, MYEF2, MYF6, MYH11, MYH14, MYH8, MYLK, MYLK2, MYO10, MYO6, MYORG, MYOZ1, MYPN, MZT1, N4BP2, NAA15, NAA30, NAA35, NAAA, NAB2, NABP1, NAGK, NAGPA, NAP1L1, NARS2, NAT10, NCALD, NCAPG2, NCAPH, NCBP1, NCEH1, NCKAP5L, NCOA2, NCOA5, NDFIP2, NDRG1, NDUFA8, NDUFAF4, NDUFAF5, NEB, NECTIN1, NEDD4, NEK6, NET1, NEU3, NEURL1, NEURL2, NFATC1, NFE2L1, NFIC, NFKBIZ, NFYA, NFYB, NICN1, NIP7, NIPA2, NIPBL, NIT2, NKAIN1, NKAP, NKTR, NLE1, NME1, NMNAT3, NMRK2, NNT, NOB1, NOC4L, NOL6, NOL9, NOLC1, NOP2, NOP58, NOTCH2, NOTCH3, NPAS2, NPL, NPM3, NPNT, NPY1R, NQO1, NR4A2, NRBF2, NREP, NRG1, NSD2, NSFL1C, NTN4, NTRK2, NUBPL, NUCLEOLIN, NUDT12, NUDT16, NUDT6, NUDT7, NUP210, NUP214, NUP35, NUP50, NXF1, NXPE3, NXT2, NYNRIN, OAZ2, OBSCN, ODF2, OGFOD1, OGFRL1, OLFML2A, OPA1, ORAI3, ORC1, ORC2, ORC3, OSBPL6, OSBPL8, OSER1, OSMR, OSTM1, OTUD3, OTUD4, OTULINL, OXNAD1, OXR1, P2RY6, P4HB, PACS1, PADI2, PAF1, PAFAH1B1, PAICS, PAIP1, PAK1, PAK1IP1, PALB2, PALMD, PANX1, PAPSS1, PAQR3, PARD3B, PARK7, PARN, PARP14, PARP2, PASK, PBX1, PBXIP1, PCDH12, PCF11, PCGF5, PCGF6, PCMT1, PCMTD2, PCNX3, PDCD11, PDE2A, PDE4D, PDE5A, PDE7B, PDGFA, PDGFB, PDGFD, PDK1, PDK4, PDLIM5, PDLIM7, PDPN, PDSS1, PEG3, PELI3, PEX1, PEX3, PEX7, PFKFB3, PFKFB4, PFKL, PGAM2, PGAP2, PGGT1B, PGM2L1, PGM5, PGPEP1, PHACTR2, PHB1, PHB2, PHC2, PHLDB1, PHLDB2, PI15, PIAS3, PIGQ, PIGS, PIGV, PIK3C2B, PIK3C3, PIK3CB, PIK3CG, PIK3IP1, PIK3R1, PIKFYVE, PINX1, PIP5K1A, PIR, PITPNB, PKDCC, PKNOX2, PLA2G6, PLAA, PLAGL1, PLAU, PLAUR, PLBD2, PLCB3, PLCB4, PLCD4, PLCL2, PLD3, PLEKHA2, PLEKHA8, PLEKHB1, PLEKHB2, PLEKHG2, PLEKHH2, PLEKHN1, PLGRKT, PLOD2, PLPP6, PLXND1, PMM2, PMP22, PMPCB, PMS2, PNKD, POC1A, PODXL2, POLD1, POLDIP3, POLE, POLR1B, POLR1C, POLR2C, POLR2E, POLR3D, POLR3E, POMGNT2, POMT2, PON2, POPDC2, PPA1, PPA2, PPAN, PPARGC1A, PPARGC1B, PPCS, PPL, PPM1D, PPM1G, PPM1J, PPM1K, PPP1R12B, PPP1R14A, PPP1R14C, PPP1R15A, PPP1R15B, PPP1R18, PPP1R1A, PPP1R21, PPP1R3A, PPP1R3B, PPP1R3C, PPP2CB, PPP2R2A, PPP2R5D, PPP3CA, PPP3CB, PPP4R3A, PPP6R3, PPRC1, PRCC, PRDM4, PRICKLE2, PRKAB1, PRKACB, PRKAG1, PRKCSH, PRKDC, PRKRA, PRMT9, PROCR, PROSER2, PROX1, PRP4K, PRPF19, PRPF3, PRPF40B, PRR12, PRRX1, PRSS23, PRUNE1, PSIP1, PSMA1, PSMA4, PSMB10, PSMB3, PSMD10, PSMD3, PSMD8, PSME4, PTGES2, PTGIR, PTK2, PTN, PTP4A2, PTPN1, PTPN2, PTPN4, PTPN9, PTPRG, PTPRO, PTX3, PUS1, PUS3, PUS7, PWP1, PXN, PYGO1, QDPR, QPCTL, QRICH1, QTRT1, R3HDM2, RAB10, RAB11FIP5, RAB15, RAB18, RAB22A, RAB26, RAB35, RAB3A, RAB3D, RAB43, RAB6A, RAB7A, RAC1, RAD51, RAE1, RALBP1, RANBP1, RANBP2, RANBP3, RANBP6, RANBP9, RANGAP1, RAP2B, RARG, RARS2, RASD1, RASIP1, RASL12, RASSF3, RB1CC1, RBM14, RBM18, RBM19, RBM22, RBM39, RBM47, RBM6, RCAN1, RCAN2, RCAN3, RCC2, RCN2, RCSD1, RDH10, RECK, RECQL, RECQL5, REEP5, RELCH, RENBP, REPS1, RERGL, REXO1, RFC5, RFTN1, RFTN2, RFWD3, RFX5, RGCC, RGS14, RGS5, RHBDD3, RHOBTB3, RIC8B, RILPL2, RINT1, RIOX2, RIPK1, RIPK3, RIPOR1, RLIM, RMC1, RMDN1, RND1, RNF103, RNF128, RNF13, RNF139, RNF14, RNF150, RNF19A, RNF214, RNF34, RNGTT, RNH1, ROBO1, RPF2, RPL22, RPL3L, RPS6KA3, RPS6KA4, RPS6KB1, RPS6KB2, RPUSD4, RRAD, RRAGC, RRN3, RRP1, RRP36, RRP7A, RRP9, RSAD2, RSBN1, RTKN, RTN4, RUFY3, RUNX1, RUVBL1, RXRB, RXRG, RYBP, S100A10, S100A11, S100A6, S100A8, S100PBP, SAFB, SAMHD1, SAP130, SAP30BP, SASH1, SBDS, SBK2, SBNO2, SCAF4, SCAMP2, SCAP, SCAPER, SCN1B, SCOC, SCP2, SCPEP1, SDE2, SEC14L5, SEC24A, SEC24D, SEC31B, SEC61A1, SEL1L, SEL1L3, SELENOP, SEMA3F, SEMA3G, SEMA6D, SENP7, SERHL2, SERP1, SERPINB10, SERPINB8, SERPINB9, SERPINE1, SERPINE2, SERPINF1, SERTAD1, SETBP1, SF3B3, SFMBT1, SFPQ, SFT2D2, SGCD, SGF29, SGMS1, SGMS2, SGO2, SH3BGR, SH3BP5L, SH3GL1, SH3PXD2B, SHCBP1, SHE, SHISA2, SHISA5, SHOX2, SIGMAR1, SIK3, SIKE1, SIRAL2, SKA2, SLC11A1, SLC12A4, SLC12A9, SLC17A9, SLC19A2, SLC1A4, SLC1A5, SLC20A1, SLC22A23, SLC23A2, SLC25A13, SLC25A38, SLC25A42, SLC25A5, SLC26A11, SLC26A2, SLC27A4, SLC29A1, SLC2A5, SLC30A3, SLC30A6, SLC35A2, SLC35E2B, SLC35F5, SLC35F6, SLC36A1, SLC37A4, SLC38A7, SLC38A9, SLC39A1, SLC39A10, SLC39A13, SLC43A2, SLC45A4, SLC46A3, SLC49A3, SLC4A3, SLC6A8, SLC7A1, SLC7A5, SLC7A8
Column: 41597_2026_7824_MOESM6_ESM.xlsx-cluster_pig-Table_S6_Complete_gene_lists_for_each_temporal_expression_trajectory_cluster_identified_by_maSigPro_analysis

Paper: PMC13748583 (part 6 of 6)
